Gene lists read by software from the paper's tables and supplementary files (Rummagene). Names were converted to human gene symbols, whatever the organism studied; row order is not kept.

Genes (18): DNAI1 DNAH5 DNAAF5 DNAAF3 DNAH8 CFAP57 ODAD2 ODAD3 CFAP298 DNAAF4 ODAD1 DNAAF2 CCDC39 CCDC40 DNAH1 DNAAF1 CFAP300 DNAH11
Column: diagnostics-11-01278.nxml--nNO_Routinely_77_nL_min
Caption: normal ciliary ultrastructure by TEM and nNO values of 100 to 300 nL/min [18] (**Table 1**)  PCD genotypes grouped by reported nasal nitric oxide (nNO) values. Reported case numbers of specific genes with nNO > 77nl/min are presented in parenthesesDNAI2DNAJB13DNAL1DRC1DRC2HYDINLRRC6MCIDASNME5NME8OFD1PIHID3RSPH3RSPH4ARSPH9SPAG1TTC25ZMYND10

Genes (17): DNAI2 OFD1 DNAL1 RSPH3 DRC1 DRC2 DNAJB13 MCIDAS NME5 ODAD4 DNAAF11 NME8 SPAG1 RSPH4A ZMYND10 RSPH9 HYDIN
Column: diagnostics-11-01278.nxml--Limited_Cases_with_nNO_77_nL_min

Paper: PMC8304305
